Paper: PMC7674614
Source: Rummagene, which extracts columns of genes from supplementary tables. Genes are given as human symbols even where the study used another organism, and not in the table's order.

Column: mmc2.xlsx-Supplementary_Table_1-Unnamed_27
Genes (12): EWSR1, ETV4, MAST2, TFE3, ERG, RET, MAML2, NOTCH2, RAF1, ETV1, NTRK1, FGFR3

Column: mmc2.xlsx-Supplementary_Table_2-Unnamed_2
Genes (52): ETV4, INSR, PIK3CA, GJA1, MUSK, RSPO3, NOTCH1, RET, TERT, PPARG, PDGFRB, ESR1, MYB, ETV6, TFE3, ROS1, FGFR2, MAML2, AXL, RELA, FGFR1, BRD4, BRAF, MAST2, BRD3, EWSR1, NUTM1, ALK, GPI, AKT3, ARHGAP26, RAF1, EGFR, PKN1, FGFR3, FGR, NUMBL, MET, TFEB, NTRK1, ETV5, NOTCH2, MSMB, NTRK3, ERG, PDGFRA, TMPRSS2, THADA, NRG1, NTRK2, RSPO2, ETV1

Column: mmc2.xlsx-Supplementary_Table_6-Supplementary_Table_6_List_of_Tier1_genes_in_whole_exome_sequeincing_EXaCT1
Genes (42): NOTCH2, ABL1, GNAQ, FLT3, ERBB3, MAP2K1, MCL1, NRAS, CDKN2A, BCL2, BRCA1, PDGFRA, ALK, GNA11, MET, KRAS, IDH2, KIT, ABL2, ERBB2, IDH1, FGFR4, ERBB4, BRAF, BRCA2, PTEN, AR, AKT1, FGFR2, FGFR3, AKT3, AURKA, CDK4, MAP2K2, PIK3CA, JAK2, FGFR1, AKT2, EGFR, CDK6, SMO, HRAS
